Source: Rummagene, which extracts columns of genes from supplementary tables. Genes are given as human symbols even where the study used another organism, and not in the table's order.

Genes (7): HMOX1, BDNF, IL6, GAPDH, SOX2, IL10, NANOG
Column: SCI2019-8537541.nxml--Genes
Caption: the primers (forward, reverse) for NANOG, OCT-4, SOX2, IL-6, TNF-α, IL-10, HO-1, and BDNF (**Table 1**)  Primers for quantitative real-time polymerase chain reactionForwardGAPDHNANOGOCT-4SOX2IL-6TNF-αHO-1IL-10BDNF

Paper: PMC6701425
